Source: Rummagene, which extracts columns of genes from supplementary tables. Genes are given as human symbols even where the study used another organism, and not in the table's order.

Genes (7): ALMS1, LMNA, PRDM16, RBM20, RRAGC, TAF1A, TNNT2
Column: jcdd-04-00011.nxml--Gene_Symbol
Caption: four known DCM genes all occurred as de novo germline mutations (Figure 3 and **Table 1**)  Mutations identified in DCM cohortTAF1AALMS1TNNT2LMNARBM20RRAGCPRDM16

Paper: PMC5715713
